Source: Rummagene, which extracts columns of genes from supplementary tables. Genes are given as human symbols even where the study used another organism, and not in the table's order.

Genes (41): AP2B1 BTK CNOT6 CRIM1 CSK CSNK1G2 GPN2 HIPK2 IPO11 IRAK1 ITPKB MAPK7 MEMO1 MSI1 MUC4 MYG1 MYLK NAT10 NEK9 NF1 NPEPPS PIGS PINK1 PLCD3 PNCK PPIP5K1 PRC1 PRKCE RAB1A RPL13 RTN2 SKA3 SMARCAD1 STK11 STK38 TAOK1 TNK2 TRIO TTBK1 WDR76 XAB2
Column: supp_gr.254276.119_Supplemental_Material.docx-0-siRNA_target
Caption: Supplemental Material

Genes (9): BUB1 BUB1B IRAK1 PINK1 PNCK PRKCE STK38 TAOK1 TRIO
Column: supp_gr.254276.119_Supplemental_Material.docx-2-Gene
Caption: Supplemental Material

Genes (8): BUB1 BUB1B IRAK1 PNCK PRKCE STK38 TAOK1 TRIO
Column: supp_gr.254276.119_Supplemental_Material.docx-3-Gene
Caption: Supplemental Material

Genes (32): ATM BLK BTK BUB1 BUB1B CAMK2G CRIM1 CSK CSNK1G2 FRK HIPK2 IRAK1 ITPKB KSR2 MAPK7 MYLK MYLK4 NEK9 PDXK PHKB PHKG1 PINK1 PNCK PRKCE RBKS STK11 STK38 TAOK1 TNK2 TPD52L3 TRIO TTBK1
Column: supp_gr.254276.119_Supplemental_Material.docx-4-Correlations_with_gene_transcript_expression
Caption: Supplemental Material

Genes (35): ATM AURKB BLK BTK BUB1 BUB1B CASP3 CSK ESR1 FOS FRK HIPK2 HSP90AA1 IRAK1 KSR2 LRRK2 MAD1L1 MAD2L1 MDM2 MOB1A MYC MYLK MYLK4 NEK9 PHKB PINK1 PLK1 PRKCE PTPN11 SRC STK38 TAOK1 TNK2 TRIO UBC
Column: supp_gr.254276.119_Supplemental_Material.docx-5-From_Molecule_s
Caption: Supplemental Material

Genes (33): ATM AURKB BTK BUB1 BUB1B CAMK2G CASP3 CDC37 CSK ESR1 FOS HIPK2 HSP90AA1 IRAK1 LRRK2 MAD1L1 MAD2L1 MAPK7 MAPT MDM2 MOB1A MYC MYLK NEK9 PINK1 PNCK PRKCE PTPN11 SRC STK11 STK38 TAOK1 TRIO
Column: supp_gr.254276.119_Supplemental_Material.docx-5-To_Molecule_s
Caption: Supplemental Material

Genes (41): AP2B1 ATM AURKB BLK BTK BUB1 BUB1B CAMK2G CENPA CENPE CENPN CSK FRK GAPDH HIPK2 IPO11 IRAK1 ITPKB MEMO1 MSI1 MUC4 MYLK NAT10 NEK9 NF1 PDXK PHKB PHKG1 PIGB PIGS PINK1 PLCD3 PNCK PRC1 PRKCE RAB1A RPL13 STK38 TAOK1 WDR76 XAB2
Column: supp_gr.254276.119_Supplemental_Material.docx-7-Primary_antibodies
Caption: Supplemental Material

Paper: PMC6771407
